Gene lists read by software from the paper's tables and supplementary files (Rummagene). Names were converted to human gene symbols, whatever the organism studied; row order is not kept.

Genes (5): CCND1, CDK4, DDX23, E2F1, FOXM1
Column: Table_2.docx-0-Antibody
Caption: (PerkinElmer, USA). β-actin was used as an endogenous control. All antibodies are listed in **Supplementary Table 2**  Primary antibodies used in this study  Click here for additional data file

Genes (72): AFF4, AHR, AR, ARID3A, ASXL1, ATF1, BCL3, BRD2, BRD4, CBX5, CBX6, CDK9, CHD1, DDX20, DDX21, DIDO1, DUX4, E2F1, EHMT2, ELF1, EMX1, EP300, ERG, ESR1, GATA3, GATA6, H2AZ1, HCFC1, HDAC8, ID3, INO80, JMJD6, KDM3B, KLF13, LARP7, MED1, MLLT1, MRTFB, MYBL2, NELFA, NFATC1, OTX2, PAF1, PHF8, POLR2A, POLR2B, RBL2, RELA, RFX5, RUNX1, SIX1, SMARCC1, SPI1, SPIB, STAG1, STAT1, STAT3, SUMO1, SUPT5H, SUZ12, TAF7, TBL1XR1, TCOF1, TEAD4, TP53, YBX3, ZBTB7A, ZFX, ZNF101, ZNF263, ZNF592, ZNF639
Column: Table_4.xlsx-Sheet1-Factor
Caption: TFs predicted to bind to the promoter of DDX23 from Cistrome Data Browser ( **Supplementary Table 4**)  Transcription factors predicted to bind to the promoter of DDX23 from Cistrome Data Browser  Click here for additional data file

Genes (354): AAAS, AAGAB, AAMP, ABI2, ACTR6, ADCK2, ADCY6, ADIPOR2, ADRM1, AGFG1, AGO1, ANAPC10, AP2B1, APEX2, ARF3, ARL1, ASB8, ASTE1, ATF1, ATG101, ATG4B, ATG5, ATP13A1, AUNIP, AURKB, BBS10, BLOC1S1, BLTP3B, BRAP, BRCA1, BSCL2, BUB1B, CACNB3, CAND1, CAND2, CANT1, CASP8AP2, CBX5, CCDC59, CCNB2, CCNT1, CCT2, CD63, CDC20, CDC34, CDC7, CDCA3, CDCA8, CDK2, CDK4, CDK9, CENPQ, CEP76, CHAF1A, CHAF1B, CHD4, CHTOP, CIT, CLP1, CLPX, CNOT2, CNPY2, COASY, COMMD4, COPS8, COPZ1, CPSF6, CRYZL1, CSRNP2, CSRP2, CSTF1, CSTF2, CTDSP2, CTPS1, DAZAP2, DCPH1, DDIT3, DERA, DERL2, DHX30, DHX40, DHX8, DHX9, DOLK, DONSON, DTYMK, DUSP14, E2F1, E2F6, EBNA1BP2, EDRF1, EIF4E2, EIF5B, ELP1, EMC9, ERCC6L, ESPL1, ETAA1, EWSR1, FANCI, FASTKD4, FBXL4, FBXO11, FBXO5, FEN1, FKBPL, FN3KRP, FOXM1, FTSJ3, FUBP3, FZD2, G6PC3, GALNT6, GANAB, GCC1, GCN1, GGCX, GNB5, GNS, GOSR1, GPN3, GPS1, GTF3C5, H1-10, H2AZ2, HEATR6, HJURP, HMCES, HNRNPD, HSP90B1, HTT, IFT56, ILKAP, IP6K1, JADE3, JMJD4, KANSL2, KCNMB4, KIF11, KIF14, KIF22, KIF23, KIF2C, KLC2, KLHL25, KNTC1, KPNA2, KRR1, KRT18, LARP4, LARS2, LEMD3, LMBR1L, LONP1, LTBR, LYRM2, MAGOH, MANSC1, MAP3K12, MARK3, MARS1, MATCAP2, MBD4, MCM6, MCRS1, MED23, MED24, MEN1, METTL1, METTL22, MIS12, MIS18A, MKI67, MOGS, MON2, MOSPD1, MRM2, MRPS17, MSRB2, MTMR14, MTO1, MYCBP, MYG1, MYL6B, NAB2, NABP2, NACA, NCAPD2, NCAPH, NDC80, NEK4, NEMP1, NHERF1, NKIRAS2, NPRL3, NSD1, NSD2, NUP107, NUP210, NUP37, NUP85, NUP88, OIP5, ORC4, ORMDL2, PACS2, PAGR1, PAN2, PARN, PASK, PDAP1, PDCL3, PEX7, PIK3R4, PIP4K2C, POLA2, POLDIP2, PPP4R2, PRC1, PRIM1, PRKAG1, PRPF19, PRPS2, PRPSAP1, PRR13, PSMA2, PSMB6, PSMD1, PSMD12, PSMD3, PUS7L, RAB38, RACGAP1, RAD51AP1, RAD54L, RANGAP1, RAPGEFL1, RBM12, RCC1L, RETREG3, REXO4, RFC1, RFC2, RFC5, RNF25, RNF41, RNF7, RNFT2, RP2, RPAP3, RPUSD2, RWDD3, RXYLT1, SAC3D1, SAP130, SAP30BP, SAXO6, SCAF8, SCAND1, SEC16A, SETD2, SFXN1, SHMT2, SIVA1, SLC11A2, SLC25A13, SLC35A2, SLC35A5, SLC35E3, SLC35H1, SLC3A2, SLC61A1, SMARCA5, SMARCAL1, SMARCC2, SMARCD1, SMC1A, SMC5, SMUG1, SNRPA1, SOAT1, SP2, SPAG5, SPATS2, SPDL1, SRSF2, SSNA1, STAM, STIL, STRADA, SUOX, SUPT4H1, SUZ12, TACC3, TADA2A, TAF11, TARBP2, TATDN2, TBC1D15, TCTN1, TDG, TEDC2, TFCP2, THAP10, TIMELESS, TLK2, TMBIM6, TMEM106C, TMEM11, TMEM115, TMEM33, TMEM39B, TMT1A, TMUB2, TOE1, TOP2A, TOR1B, TRA2B, TRAFD1, TRIM24, TRMT11, TROAP, TSFM, TSSC4, TTC4, TTI1, TTK, TUBA1B, TUBA1C, TUBA3C, TUBG1, TUSC2, TWF1, UBAP2L, UBFD1, USP15, USP39, USP5, VPS39, VPS54, WDR18, WRAP53, WSB2, XPO6, XPOT, YAF2, YEATS4, ZBTB11, ZBTB24, ZNF142, ZNF143, ZNF200, ZNF207, ZWILCH
Column: Table_3.xlsx-Sheet1-Correlated_Gene
Caption: genes positively related to DDX23 expression (TCGA U133 microarray, Spearman’s Correlation ≥ 0.35) ( **Supplementary Table 3**)  Genes positively related to DDX23 expression (TCGA U133 microarray) from cBioPortal database  Click here for additional data file

Paper: PMC8710544
